Paper: PMC10015239
Gene lists read by software from the paper's tables and supplementary files (Rummagene). Names were converted to human gene symbols, whatever the organism studied; row order is not kept.

Column: main.nxml--Formulation; main.nxml--Formul-ation
Caption: All the formulations showed satisfactory results as shown in **Table 4**  Post-compression parameters of formulation F1–F9F1F2F3F4F5F6F7F8F9
Genes (7): ATP5PF, F2, F3, F5, F7, F8, F9
